Paper: PMC11482581
Source: Rummagene, which extracts columns of genes from supplementary tables. Genes are given as human symbols even where the study used another organism, and not in the table's order.

Column: animals-14-02795.nxml-Table_3-Nearest_Gene
Genes (10): PRKCB FBXL19 RGS18 SOX4 SRP72 PNPLA4 ABCB11 GP2 MAPK4 GSG1L
